Gene lists read by software from the paper's tables and supplementary files (Rummagene). Names were converted to human gene symbols, whatever the organism studied; row order is not kept.

Genes (458): A2M, AACS, ABCA2, ABLIM3, ABR, ACSL6, ACTG1, ACTN1, ACTR2, ADAMTSL3, ADCY2, ADGRL4, ADRA1B, AGAP2, AJM1, AKAP12, AKNAD1, ALDH18A1, ALDH1A3, AMH, ANGPT2, ANK1, ANKRD1, ANKRD35, ANKRD63, ANXA11, ANXA3, APEX1, APOL6, AQP5, ARHGAP22, ARHGEF5, ARMH3, ARTN, ASIC3, ATF7IP2, ATP8A2, ATP8B1, BASP1, BCAN, BCAR1, BCCIP, BCHE, BCKDK, BCL2L12, BEAN1, BEND4, BEX1, BOK, BOP1, BTN2A1, CA5B, CABP7, CABYR, CACNA1G, CAMK2B, CAMK2N2, CARD10, CASP6, CASS4, CBX4, CCAR1, CCDC68, CCND2, CCT2, CCT3, CCT4, CDC14B, CDCP1, CDKN2C, CENPV, CFAP44, CHGB, CHMP6, CHRM4, CLCF1, CLDN12, CLDN15, CLDN23, CLDN6, CLIC2, CNMD, CNN1, CNN2, CNTN1, CNTNAP1, CORO1A, CPA4, CPEB2, CREBRF, CRYL1, CSDC2, CYBA, CYP4V2, CYYR1, DAW1, DBN1, DDX1, DDX10, DDX21, DENND3, DES, DHRS3, DLG1, DMC1, DNAH14, DNAJA4, DNMT3B, DOCK10, DOCK2, DOCK8, DUSP10, EBF1, EBF4, EBNA1BP2, ECD, ECHDC3, EDN2, EFNB2, EHD1, EIF2AK4, EIF6, ELAVL2, EMX1, EMX2, EN1, EPHB2, EPHB3, ERRFI1, ESD, ESRP2, EVA1A, EYA1, EZR, F3, FAIM, FAM120C, FAM241B, FBH1, FBN2, FEZ1, FEZF2, FLNB, FOXC2, FREM2, FUOM, GABRA3, GABRB3, GART, GCNT1, GDF5, GDI2, GJA4, GPM6A, GPN1, GRB7, GRIK2, GRIN2C, GSC, GSTM5, GSTO2, GTF2F2, H2AC6, H2BC21, HARS1, HBEGF, HCN2, HDAC2, HMGN1, HMOX2, HNRNPC, HOXA5, HOXB13, HOXB9, HOXC6, HOXD10, HOXD8, HOXD9, ICAM5, IER3, IFFO2, IGIP, ILF2, IQCH, IRX1, IRX5, ISL2, ISLR2, KAT2B, KATNAL2, KCNAB2, KCNE1, KCNE4, KCNG1, KCNH2, KCNK2, KRT19, KRT81, L1CAM, LHFPL4, LHX2, LIF, LMBR1, LMBRD2, LOXL4, LPAR4, LRRC37B, LRRC61, LSAMP, LTA4H, LTBP2, LXN, LYPLA2, MACROH2A2, MAF, MANEAL, MAPK10, MAPKAPK3, MARCHF9, MCU, MEDAG, METTL1, METTL26, MFSD11, MGAT4A, MLC1, MLF1, MN1, MR1, MRPS12, MSLN, MSX1, MTCL1, MTTP, MXRA8, MYADM, MYL9, NCALD, NDN, NDUFV3, NEFH, NEXMIF, NEXN, NF2, NIM1K, NKX2-2, NKX3-2, NLN, NMT2, NOC3L, NOL6, NOVA1, NOX4, NPL, NTNG2, NXN, NXPH4, OAS1, OLIG2, OSR1, OSR2, OTUB1, P2RY1, P4HA3, P4HTM, PABPC1, PADI2, PCDH12, PCDH17, PCDHB10, PCDHB14, PCDHB16, PCDHB5, PCDHB9, PCDHGA1, PCDHGA11, PCDHGB5, PCSK6, PDE4A, PDLIM2, PDLIM7, PDZD4, PEAK1, PEAR1, PFDN1, PIGZ, PIK3CD, PIP4K2A, PISD, PITX1, PITX3, PLA2G4C, PLAU, PLCB1, PLCB3, PLD5, PLEKHB1, PLIN2, PLP1, PLPPR5, POLR1E, POLR3A, POMC, PPA1, PPP1R12B, PPP1R3F, PPP3CB, PRDM16, PRKAG2, PROX1, PRRX1, PTAR1, PTPRN2, PUM3, PURA, RAB29, RAB32, RAI14, RANBP17, RARB, RBM17, RBM19, RCN3, RFK, RFLNB, RFTN2, RGS17, RHBDL3, RHOB, RHOD, RIC8A, RIMS3, RMND1, RNF157, RORA, RPL10A, RPL18, RPL28, RPL3, RPL4, RPL8, RPL9, RPUSD4, RRP1, RRP12, RRP1B, RUVBL2, S100B, SACK1G, SCAMP5, SCARA3, SCEL, SCG2, SCN3A, SCNN1A, SCX, SDR42E1, SEC14L2, SEMA5A, SEMA6D, SERTAD1, SFRP1, SFRP2, SGSH, SH3BGRL, SH3RF2, SHB, SHC2, SHC4, SHISA2, SHOX2, SIGIRR, SIX1, SKAP2, SLC16A5, SLC26A11, SLC35F2, SLC35F3, SLC39A4, SLC4A11, SMAD3, SNTB1, SORBS3, SOWAHC, SOX1, SOX8, SPINT2, SPSB4, SRSF7, SSB, ST8SIA1, STAC, STK25, SUMO3, SUSD6, SYDE1, SYTL1, TAGLN, TAX1BP1, TBC1D2, TBC1D4, TCTN2, TDRD12, TENT5B, TES, THRA, THRB, TIAM1, TIMP4, TLE2, TMEM255A, TMEM52, TMEM79, TMOD1, TMX4, TNFRSF10D, TNFRSF21, TNIK, TPM2, TRHDE, TRIM38, TRIM59, TRPM3, TRPM8, TSHZ2, TSPAN3, TSPYL5, TTLL7, TUBGCP2, TUFM, TXNDC15, UAP1, UAP1L1, UBE2J1, UNC13A, UPF2, URB1, UROD, USP44, VASP, WDR25, WDR55, WLS, WNT11, WNT5B, WWC2, YARS2, YIPF6, YPEL2, YWHAQ, ZC3H6, ZDHHC16, ZNF185, ZNF257, ZNF654, ZNF732, ZNF862, ZNRD2
Column: 41467_2023_41919_MOESM4_ESM.xlsx-497_DEGs_GBvsAstrocytes-497_Differentially_expressed_genes_across_all_15_GB_lines_vs_Astrocytes
Caption: Transcriptome profiles were obtained for each of the **1**  Supplementary Data 1

Genes (460): A2M, AACS, ABCA2, ABLIM3, ABR, ACSL6, ACTG1, ACTN1, ACTR2, ADAMTSL3, ADCY2, ADGRL4, ADRA1B, AGAP2, AJM1, AKAP12, AKNAD1, ALDH18A1, ALDH1A3, AMH, ANGPT2, ANK1, ANKRD1, ANKRD35, ANKRD63, ANXA11, ANXA3, APEX1, APOL6, AQP5, ARHGAP22, ARHGEF5, ARMH3, ARTN, ASIC3, ATF7IP2, ATP8A2, ATP8B1, BASP1, BCAN, BCAR1, BCCIP, BCHE, BCKDK, BCL2L12, BEAN1, BEND4, BEX1, BOK, BOP1, BTN2A1, CA5B, CABP7, CABYR, CACNA1G, CAMK2B, CAMK2N2, CARD10, CASP6, CASS4, CBX4, CCAR1, CCDC68, CCND2, CCT2, CCT3, CCT4, CDC14B, CDCP1, CDKN2C, CENPV, CFAP44, CHGB, CHMP6, CHRM4, CLCF1, CLDN12, CLDN15, CLDN23, CLDN6, CLIC2, CNMD, CNN1, CNN2, CNTN1, CNTNAP1, CORO1A, CPA4, CPEB2, CREBRF, CRYL1, CSDC2, CYBA, CYP4V2, CYYR1, DAW1, DBN1, DDX1, DDX10, DDX21, DENND3, DES, DHRS3, DLG1, DMC1, DNAH14, DNAJA4, DNMT3B, DOCK10, DOCK2, DOCK8, DUSP10, EBF1, EBF4, EBNA1BP2, ECD, ECHDC3, EDN2, EFNB2, EHD1, EIF2AK4, EIF6, ELAVL2, EMX1, EMX2, EN1, EPHB2, EPHB3, ERRFI1, ESD, ESRP2, EVA1A, EYA1, EZR, F3, FAIM, FAM120C, FAM241B, FBH1, FBN2, FEZ1, FEZF2, FLNB, FOXC2, FREM2, FUOM, GABRA3, GABRB3, GART, GCNT1, GDF5, GDI2, GJA4, GPM6A, GPN1, GRB7, GRIK2, GRIN2C, GSC, GSTM5, GSTO2, GTF2F2, H2AC6, H2BC21, HARS1, HBEGF, HCN2, HDAC2, HLA-A, HLA-B, HMGN1, HMOX2, HNRNPC, HOXA5, HOXB13, HOXB9, HOXC6, HOXD10, HOXD8, HOXD9, ICAM5, IER3, IFFO2, IGIP, ILF2, IQCH, IRX1, IRX5, ISL2, ISLR2, KAT2B, KATNAL2, KCNAB2, KCNE1, KCNE4, KCNG1, KCNH2, KCNK2, KRT19, KRT81, L1CAM, LHFPL4, LHX2, LIF, LMBR1, LMBRD2, LOXL4, LPAR4, LRRC37B, LRRC61, LSAMP, LTA4H, LTBP2, LXN, LYPLA2, MACROH2A2, MAF, MANEAL, MAPK10, MAPKAPK3, MARCHF9, MCU, MEDAG, METTL1, METTL26, MFSD11, MGAT4A, MLC1, MLF1, MN1, MR1, MRPS12, MSLN, MSX1, MTCL1, MTTP, MXRA8, MYADM, MYL9, NCALD, NDN, NDUFV3, NEFH, NEXMIF, NEXN, NF2, NIM1K, NKX2-2, NKX3-2, NLN, NMT2, NOC3L, NOL6, NOVA1, NOX4, NPL, NTNG2, NXN, NXPH4, OAS1, OLIG2, OSR1, OSR2, OTUB1, P2RY1, P4HA3, P4HTM, PABPC1, PADI2, PCDH12, PCDH17, PCDHB10, PCDHB14, PCDHB16, PCDHB5, PCDHB9, PCDHGA1, PCDHGA11, PCDHGB5, PCSK6, PDE4A, PDLIM2, PDLIM7, PDZD4, PEAK1, PEAR1, PFDN1, PIGZ, PIK3CD, PIP4K2A, PISD, PITX1, PITX3, PLA2G4C, PLAU, PLCB1, PLCB3, PLD5, PLEKHB1, PLIN2, PLP1, PLPPR5, POLR1E, POLR3A, POMC, PPA1, PPP1R12B, PPP1R3F, PPP3CB, PRDM16, PRKAG2, PROX1, PRRX1, PTAR1, PTPRN2, PUM3, PURA, RAB29, RAB32, RAI14, RANBP17, RARB, RBM17, RBM19, RCN3, RFK, RFLNB, RFTN2, RGS17, RHBDL3, RHOB, RHOD, RIC8A, RIMS3, RMND1, RNF157, RORA, RPL10A, RPL18, RPL28, RPL3, RPL4, RPL8, RPL9, RPUSD4, RRP1, RRP12, RRP1B, RUVBL2, S100B, SACK1G, SCAMP5, SCARA3, SCEL, SCG2, SCN3A, SCNN1A, SCX, SDR42E1, SEC14L2, SEMA5A, SEMA6D, SERTAD1, SFRP1, SFRP2, SGSH, SH3BGRL, SH3RF2, SHB, SHC2, SHC4, SHISA2, SHOX2, SIGIRR, SIX1, SKAP2, SLC16A5, SLC26A11, SLC35F2, SLC35F3, SLC39A4, SLC4A11, SMAD3, SNTB1, SORBS3, SOWAHC, SOX1, SOX8, SPINT2, SPSB4, SRSF7, SSB, ST8SIA1, STAC, STK25, SUMO3, SUSD6, SYDE1, SYTL1, TAGLN, TAX1BP1, TBC1D2, TBC1D4, TCTN2, TDRD12, TENT5B, TES, THRA, THRB, TIAM1, TIMP4, TLE2, TMEM255A, TMEM52, TMEM79, TMOD1, TMX4, TNFRSF10D, TNFRSF21, TNIK, TPM2, TRHDE, TRIM38, TRIM59, TRPM3, TRPM8, TSHZ2, TSPAN3, TSPYL5, TTLL7, TUBGCP2, TUFM, TXNDC15, UAP1, UAP1L1, UBE2J1, UNC13A, UPF2, URB1, UROD, USP44, VASP, WDR25, WDR55, WLS, WNT11, WNT5B, WWC2, YARS2, YIPF6, YPEL2, YWHAQ, ZC3H6, ZDHHC16, ZNF185, ZNF257, ZNF654, ZNF732, ZNF862, ZNRD2
Column: 41467_2023_41919_MOESM4_ESM.xlsx-497_DEGs_GBvsAstrocytes-Unnamed_1
Caption: Transcriptome profiles were obtained for each of the **1**  Supplementary Data 1

Genes (35): ACTN1, CAPN5, CAPNS1, CCL2, CDC20, CDC42, COXFA4L2, DNMT3B, EFNB2, EPHB3, GAP43, GLIPR1, GNA13, GRIK2, HEPACAM, ITGB4, KCNE4, KCNF1, KCNN4, MSN, NTNG1, NTRK2, PARVA, PCP4, PLP1, SEMA5A, SIX1, SYNPO, TEK, THBS1, TIMP4, VASP, VCL, VGF, WASF2
Column: 41467_2023_41919_MOESM10_ESM.xlsx-Figure_1-Figure_1f
Caption: Source Data

Genes (13): CDC14B, CDKN2C, CNTN1, CNTNAP1, HCN2, KCNH2, NKX2-2, SEMA5A, SEMA6D, SLC26A11, SPSB4, TMX4, TNIK
Column: 41467_2023_41919_MOESM10_ESM.xlsx-Figure_6-Unnamed_6
Caption: Source Data

Genes (16): CDC14B, CDKN2C, CNTN1, CNTNAP1, HCN2, HPRT1, KCNH2, NKX2-2, PITX1, SEMA5A, SEMA6D, SLC26A11, SMAD3, SPSB4, TMX4, TNIK
Column: 41467_2023_41919_MOESM8_ESM.xlsx-Sheet1-List_of_qPCR_primers
Caption: RNeasy Plus Mini Kit (ID: 74134) and retrotranscribed with RevertAid H Minus Reverse Transcriptase (#EP04**5**)  Supplementary Data 5

Paper: PMC10576091
